Source: Rummagene, which extracts columns of genes from supplementary tables. Genes are given as human symbols even where the study used another organism, and not in the table's order.

Genes (7): C2 C7 DIO2 C5 C6 C4A C3
Column: fchem-12-1384301.nxml-TABLE_3-Comp

Paper: PMC10982501
